Paper: PMC9049703
Source: Rummagene, which extracts columns of genes from supplementary tables. Genes are given as human symbols even where the study used another organism, and not in the table's order.

Column: RA-010-D0RA00120A.nxml--Entry
Caption: to further increase the molecular weight of the copolyester. The results are listed in **Table 3**  Polycondensations of P(OA–GA) in different conditionsaC1C2C3C4C5C6C7C8
Genes (6): C5, C3, C4A, C2, C6, C7
